Source: Rummagene, which extracts columns of genes from supplementary tables. Genes are given as human symbols even where the study used another organism, and not in the table's order.

Genes (48): ABL1, ASXL1, ATRX, BCOR, BCORL1, BRAF, CALR, CBL, CDKN2A, CEBPA, CSF3R, CUX1, DDX41, DNMT3A, ETV6, EZH2, GATA1, GATA2, GNAS, IDH1, IDH2, IKZF1, JAK2, KDM6A, KMT2A, KRAS, MFSD11, MPL, MYD88, NOTCH1, NRAS, PHF6, PPM1D, PTEN, PTPN11, RAD21, RUNX1, SETBP1, SF3B1, SMC1A, SMC3, SRSF2, STAG2, TET2, TP53, U2AF1, WT1, ZRSR2
Column: BLOOD_BLD-2025-029132-mmc2.xlsx-S_Table1-Mutations

Paper: PMC12824675
